Paper: PMC4997607
Source: Rummagene, which extracts columns of genes from supplementary tables. Genes are given as human symbols even where the study used another organism, and not in the table's order.

Column: srep32258.nxml--Gene_symbol
Caption: threshold criterion, gene expression analysis revealed several significant changes between the two cell lines (**Table 1**)  List of the top 11 probes and 10 genes up-regulated (a) and 13 probes and 10 genes down-regulated (b) in H292-Gef cells compared to H292 cellsACTG2S100PS100A8PLAC8MAPK4SFRP1SCDNNMTS100A9OLR1SERPINB2ESM1LAMA3KRT6AZBED2ANGPTL4LAMC2IRF7ADRB2SGCE
Genes (20): ZBED2, OLR1, SFRP1, LAMA3, LAMC2, IRF7, NNMT, SCD, MAPK4, S100A8, SGCE, ANGPTL4, ESM1, ACTG2, S100P, ADRB2, SERPINB2, PLAC8, KRT6A, S100A9
